Gene lists read by software from the paper's tables and supplementary files (Rummagene). Names were converted to human gene symbols, whatever the organism studied; row order is not kept.

Genes (18): ABCA1, CCN1, CXCL8, CXCR4, EGR3, FOXN3, HRH1, ID1, ID3, IGFBP5, IL11, KLF10, KLF4, MMP28, SAMD9, SNAI2, TMEM265, UPK1B
Column: 13046_2018_919_MOESM1_ESM.docx-2-Gene_name
Caption: The coding sequences (CDS) of human ATF3 and CYR6**1**  Table S1. Sequences of primers, probes and shRNA used for experiments in this study. Table S2. The antibodies for the Western blotting. Table S3. RNA-seq of differentially expressed genes in ATF3 overexpression SK-Hep1 cells. Table S4. RNA-seq of differentially expressed genes in ATF3 knockdown SMMC-7721 cells. Table S5. The antibodies for the IHC. Figure S1. The differential expression of ATF3 in HCC cell lines. Figure S2. ATF3 inhibited HCC cell proliferation in vitro by MTT assay. Figure S3. ATF3 suppressed HCC mobility in vitro. Figure S4. CYR61 suppressed HCC mobility in vitro. Figure S5. qRT-PCR analysis of the mRNA levels to confirm the differential expression of other genes identified from the ATF3 RNA-Seq results as targets of ATF3 in HCC cell lines with ATF3 overexpression or knockdown. (DOCX 3516 kb)

Genes (21): ABCB1, CAV2, CCN1, CCNE2, CLDN2, E2F3, FGFBP1, FN1, GDF15, HRH1, IGFBP7, IL11, INSIG1, KLF6, MAPK4, MMP19, MMP28, PSCA, S100A4, SCAI, TMEM265
Column: 13046_2018_919_MOESM1_ESM.docx-3-Gene_name

Paper: PMC6208028
